Source: Rummagene, which extracts columns of genes from supplementary tables. Genes are given as human symbols even where the study used another organism, and not in the table's order.

Genes (16): POLB, EXO1, IGF1R, AXIN2, TUBG1, TEX14, PMS1, APC, GPSM2, ATM, MSH3, IGFBP3, CHEK1, IGF1, IGF2R, XRCC2
Column: v1.xml-Table_5-Gene

Paper: PMC3568955
